Paper: PMC11285284
Gene lists read by software from the paper's tables and supplementary files (Rummagene). Names were converted to human gene symbols, whatever the organism studied; row order is not kept.

Column: IPHB_62_2382962.nxml-Table_3-Gene_Symbol
Genes (10): AR, CALM1, ESR1, HDAC2, HSP90AA1, IL1B, IL6, NOS2, PPARG, RXRA
